Paper: PMC11510356
Source: Rummagene, which extracts columns of genes from supplementary tables. Genes are given as human symbols even where the study used another organism, and not in the table's order.

Column: pharmaceuticals-17-01398.nxml-Table_2-Gene_Name
Genes (7): CLDN1, CLDN2, F11R, GAPDH, IL6, OCLN, TJP1
